Paper: PMC9487598
Gene lists read by software from the paper's tables and supplementary files (Rummagene). Names were converted to human gene symbols, whatever the organism studied; row order is not kept.

Column: bbac365.nxml--Group
Caption: familiar result of conservation analysis, which is listed in Figure 4L–V. As shown in **Table 2**  The docking parameters of target proteinsARMCX5CDSNCEACAM1CHAC1CIARTCIRPNQO1NR1D1NUDT22RAMP3CCDC122
Genes (8): ARMCX5 CCDC122 CEACAM1 CHAC1 NQO1 NR1D1 NUDT22 RAMP3

Column: bbac365.nxml--Protein_name
Caption: familiar result of conservation analysis, which is listed in Figure 4L–V. As shown in **Table 2**  The docking parameters of target proteinsARMCX5CDSNCEACAM1CHAC1CIARTCIRPNQO1NR1D1NUDT22RAMP3CCDC122
Genes (11): ARMCX5 CCDC122 CDSN CEACAM1 CHAC1 CIART CIRBP NQO1 NR1D1 NUDT22 RAMP3
